Paper: PMC11661519
Gene lists read by software from the paper's tables and supplementary files (Rummagene). Names were converted to human gene symbols, whatever the organism studied; row order is not kept.

Column: IJC-156-700.nxml-TABLE_1-Gene; IJC-156-700-s002.xlsx-Tabelle1-Supplementary_Table_S2_List_of_primers_used_for_multiplex_amplification
Genes (17): BARD1, BRCA1, BRCA2, BRIP1, ERCC4, FANCM, MLH1, MSH2, MSH6, MUTYH, PALB2, PMS2, RAD51, RAD51B, RAD51C, RAD51D, SLX4

Column: IJC-156-700-s001.pdf-1-Gene
Genes (11): BARD1, BRCA1, BRCA2, BRIP1, ERCC4, ERCC6, FANCM, MLH1, MSH2, MSH6, MUTYH

Column: IJC-156-700-s001.pdf-2-MUTYH
Genes (10): MUTYH, PALB2, PMS2, POLD1, POLE, RAD51, RAD51B, RAD51C, RAD51D, SLX4

Column: IJC-156-700-s001.pdf-3-Unnamed_0
Genes (12): BARD1, BRCA1, BRCA2, BRIP1, ERCC4, FANCM, PALB2, RAD51, RAD51B, RAD51C, RAD51D, SLX4
